Paper: PMC6367716 (part 22 of 23)
Gene lists read by software from the paper's tables and supplementary files (Rummagene). Names were converted to human gene symbols, whatever the organism studied; row order is not kept.

Column: NIHMS1516330-supplement-8.xlsx-FvT_-_Langerhans-Unnamed_0
Caption: anatomic sites, utilizing differential gene expression analysis (Figure 5; Experimental Procedures; Tables S5 and **S6**)
Genes (717): A1BG, ABI3, ABL2, ACOT7, ACTG1, ACTR3, ADAM15, ADIRF, AGO2, AHNAK, AHNAK2, AIF1, AKAP13, AKIRIN1, AKR1B1, ALDOA, ALOX5AP, ANKH, ANKRD36C, ANKRD37, ANXA2, ANXA5, ANXA8, AP2M1, APOE, ARF1, ARF6, ARFIP1, ARGLU1, ARHGAP11A, ARHGAP12, ARHGAP35, ARHGEF12, ARL4C, ARL5B, ARPC3, ATF4, ATM, ATP1B1, ATP1B3, ATP2B1, ATP5MF, ATP5MJ, ATP5MK, ATP5PF, ATP6V0E1, ATP6V1F, ATXN1, AURKAIP1, AVPI1, B2M, BAIAP2, BAX, BAZ2A, BBLN, BBX, BCAP31, BCAS2, BCL2L11, BCL3, BEX3, BHLHE41, BLCAP, BNIP3L, BRD4, BRI3, BSDC1, BST2, C1orf21, C1orf56, C6orf62, CALHM6, CALM1, CALML5, CANX, CAPN2, CARD16, CARD19, CASP1, CCDC186, CCDC34, CCDC85B, CCDC86, CCT5, CD1C, CD1E, CD320, CD37, CD44, CD47, CD52, CD53, CD63, CD74, CD9, CD99, CDC37, CDC42EP4, CDCA3, CDCP1, CDKN1A, CENPK, CENPM, CENPU, CFAP97, CHAF1A, CHMP1B, CHURC1, CLEC7A, CLTB, CLTC, CMC2, COPRS, CORO1C, COTL1, COX4I1, COX7B, COX7C, COXFA4, CREBBP, CREBL2, CREBRF, CREG1, CRIP1, CRIP2, CRY1, CRYAB, CSF2RA, CSRP1, CST7, CSTA, CSTB, CTSC, CTSZ, CXCL14, CXCL16, CXXC1, CYB5R3, CYBA, CYBB, CYCS, CYRIB, CYSLTR1, CYSTM1, DAB2, DAP, DAPK2, DAPP1, DAZAP2, DBF4, DBI, DDOST, DDX3Y, DDX46, DDX56, DEGS1, DENR, DEPDC1, DESI1, DEXI, DGAT2, DLGAP5, DLST, DNAJA1, DNAJB1, DNAJB4, DNAJC15, DNAJC4, DONSON, DPH3, DUSP14, DUSP5, DUT, DYNC1I2, DYNLL2, EEF1A1, EEF1D, EEF2, EEF2K, EFNA1, EGLN2, EGLN3, EHD4, EIF1AX, EIF1AY, EIF3H, EIF3L, EIF3M, EIF4A1, EIF4A2, EIF4A3, EIF4G1, EIF4G2, ELL2, EPHA2, EPOP, ERAP2, ERF, ESYT1, EVA1C, EXOC1, EZR, FABP5, FABP7, FAM204A, FAU, FBXL15, FBXO33, FCER1G, FCGBP, FGFR3, FILIP1L, FKBP11, FKBP5, FLNA, FOS, FOSB, FOXN3, FOXP1, FRAT2, FRMD4B, FSCN1, FTH1, FTL, FXYD5, FYN, GABARAPL2, GADD45A, GADD45B, GAPDH, GATB, GCA, GCFC2, GCHFR, GDI2, GET3, GFOD1, GGA1, GGH, GIPC1, GLO1, GLUD1, GMPS, GNA13, GNA15, GNAI2, GNG11, GNG2, GPR137B, GPR157, GPR183, GPX1, GPX3, GPX4, GRN, GSN, GSPT1, GSTM3, GSTO1, GSTP1, GTF3A, GTSE1, GUK1, H1-10, H2AJ, HCAR2, HCAR3, HCLS1, HDAC3, HDGF, HERPUD1, HINT1, HLA-A, HLA-B, HLA-C, HLA-DPA1, HLA-DPB1, HLA-DQA2, HLA-DQB1, HLA-DRA, HLA-DRB5, HLA-E, HMGB2, HMGN1, HMGN2, HMOX2, HNRNPA2B1, HNRNPH1, HNRNPH2, HP1BP3, HPGD, HSP90AA1, HSP90AB1, HSP90B1, HSPA1A, HSPA5, HSPD1, HSPE1, ICAM3, ID3, IFI16, IFITM2, IFITM3, IFT25, IFT74, IGF2, IGFBP7, IL18, IL1R2, INPP5K, IRAK4, ISCU, ITGAV, ITGB1BP1, ITGB2, ITM2C, ITPA, JADE1, JAML, JOSD1, JPT1, JUN, KDM6B, KIF11, KIF1B, KLF5, KLHL21, KLHL28, KMT2A, KMT2E, KRT1, KRT13, KRT14, KRT15, KRT2, KRT5, KRTDAP, LDHA, LEO1, LGALS1, LGALS2, LGALS3, LGALS7, LIMS1, LMNA, LONP2, LRRC8A, LRRFIP1, LTB, LYPD3, MAFB, MAFF, MAGEF1, MANF, MAP2K1, MAP2K2, MAP2K3, MAP3K2, MAP7D1, MAPK1, MAPKAPK2, MARCKSL1, MAZ, MBOAT2, MCL1, MED10, MED11, MED19, MESD, MEST, MFAP1, MGAT1, MGST3, MKNK2, MLF2, MNDA, MPC1, MPDU1, MPLKIP, MRPL18, MRPL23, MRPL48, MRPL54, MRPS33, MRPS5, MRTO4, MS4A6A, MT-ATP6, MT-CYB, MT-ND1, MT-ND2, MT-ND5, MT1X, MTCH1, MTHFD2, MTHFD2L, MTSS1, MTURN, MXI1, MYL12A, MZT2B, N4BP2L1, NAB2, NAPRT, NDRG1, NDUFS5, NECTIN2, NEIL2, NENF, NFE2L2, NFKBIZ, NIBAN2, NINJ1, NMU, NOP53, NPC2, NPM1, NR1D1, NR1H2, NR4A1, NR4A3, NSA2, NSFL1C, NSL1, NSUN6, NUCLEOLIN, NUDT2, NUDT4, NUTF2, OAZ1, OCIAD1, OLFM2, OPTN, ORAI1, OSTC, OXA1L, P2RY13, PABPC1, PABPC4, PABPN1, PAFAH1B1, PAK1, PATJ, PAWR, PBDC1, PCBP2, PCLAF, PDCD11, PDCD5, PDCD7, PDCL3, PDGFA, PDIA6, PDLIM1, PDLIM7, PDXK, PER1, PERP, PET100, PEX2, PFDN4, PFDN5, PFKP, PFN1, PHACTR1, PHLDA1, PHYHIP, PIGP, PIM3, PIP5K1A, PKIB, PKM, PLAUR, PLEC, PLEK, PLK2, PLTP, PMEL, PMEPA1, PMP22, POLE3, POLR1G, POSTN, PPDPF, PPIA, PPIF, PPP1R14B, PPP1R14C, PPP1R15A, PPP1R15B, PPP1R16A, PPP2R3C, PRDX1, PRIM1, PRKCB, PRNP, PSAP, PSMA4, PSMB8, PSME2, PTEN, PTGES3, PTGS2, PTMA, PTMS, PTP4A2, PTPRC, PYCARD, RAB11A, RAB11FIP1, RAB21, RAB22A, RAB31, RAB4A, RAB5IF, RAC1, RACK1, RALA, RAMP1, RASSF7, RBM14, RBM3, RCAN1, RCC2, RCOR1, RECQL, REEP5, REL, RENBP, RETREG2, RGCC, RGS1, RGS2, RHEB, RHOG, RNF114, RNF130, RNF187, RNF24, RNH1, ROCK1, RPL11, RPL12, RPL13, RPL15, RPL18A, RPL19, RPL22L1, RPL24, RPL27, RPL29, RPL3, RPL36AL, RPL37, RPL37A, RPL38, RPL39, RPL4, RPL6, RPL7, RPL8, RPLP2, RPS19BP1, RPS2, RPS21, RPS23, RPS24, RPS25, RPS26, RPS27, RPS29, RPS3A, RPS4X, RPS4Y1, RPS8, RRBP1, RSRC2, RTKN, S100A10, S100A13, S100A4, S100A6, S100A8, S100A9, S100B, SAMD8, SBNO1, SELENOM, SEPTIN7, SERPINB9, SERPINF1, SERTAD3, SESN3, SF3B5, SFT2D1, SFXN1, SGK1, SH2D3A, SH3BGRL3, SH3GLB2, SIAH2, SIRAL2, SLC1A5, SLC25A37, SLC25A5, SLC25A6, SLC29A1, SLC39A10, SLC66A3, SLC71A1, SMAP2, SMC2, SMIM3, SMIM7, SNCA, SOCS1, SPAG16, SPCS2, SPRR1B, SPTSSB, SQSTM1, SRGN, SRSF10, SRSF7, SSBP2, SSR1, STAT6, STAU1, STK17A, STK3, STMN1, STX11, SUPT5H, SVBP, TAGLN2, TAP1, TAPBP, TARS1, TAX1BP3, TCEAL9, TENT5B, TFAM, TFCP2L1, TGFB1, TGFBI, TGIF1, TMA16, TMA7, TMEM123, TMEM128, TMEM203, TMEM230, TMEM259, TMEM69, TMEM70, TMSB10, TMSB4X, TMX4, TNF, TNFAIP3, TNFSF10, TPGS1, TPI1, TPM2, TPM4, TPPP3, TPT1, TRA2B, TRAF4, TRAPPC4, TRMT10C, TRMT112, TRMT13, TSC22D3, TSC22D4, TSPO, TUBB6, TUFM, TUT7, TXN, TXNDC17, TXNL4A, TYRP1, U2AF1, UBB, UBC, UBE2F, UBE2H, UBE2J1, UBE2S, UBL3, UBL4A, UPF2, UQCR10, USP3, USP38, VAMP2, VDR, VEGFA, VIM, WEE1, WNK1, XBP1, XPO1, YBX1, YBX3, YIPF6, ZBTB7B, ZC3H12A, ZC3H12C, ZC3H15, ZFAND5, ZFP36, ZFP36L2, ZNF574, ZWINT, ZYX

Column: NIHMS1516330-supplement-8.xlsx-FvT_-_Dendritic-Unnamed_0
Caption: anatomic sites, utilizing differential gene expression analysis (Figure 5; Experimental Procedures; Tables S5 and **S6**)
Genes (202): ABI2, AEBP1, AIF1, AKAP12, ALOX5AP, APOD, ASPA, ATF3, ATRX, B3GNT5, BACE2, BBC3, BNIP3, C11orf96, C1QTNF12, C1orf21, CALD1, CAPN3, CAV1, CAVIN3, CCDC186, CCL17, CD1E, CD69, CD74, CDCA4, CEP72, CLU, COBLL1, COL27A1, COL6A2, CRABP1, CRIP1, CRIP2, CRYAB, CRYM, CST3, CTSF, CYBA, CYGB, CYSTM1, DBI, DCN, DCT, DDX3Y, DKK3, DLK1, EDNRB, EEF1A1, EFNB2, EPCAM, EPOP, EPS8L2, ERF, EXTL2, FABP5, FABP7, FASN, FCER1G, FCGBP, FGFBP2, FGL2, FOXC1, FRZB, FSCN1, GADD45A, GLRX5, GNAL, GPM6B, GPR157, GPX2, GTF2I, HACD1, HDAC5, HLA-A, HLA-B, HLA-C, HLA-DRB5, HMG20B, HOXC9, HSD17B14, HSP90B1, HSPD1, ID4, IGSF6, IL34, INPP4B, IRX3, JAG2, JAML, KIF21A, KIT, KRT13, KRTDAP, LAPTM4A, LGALSL, LMNA, LPAR6, LRRFIP2, LSAMP, MACROH2A2, MAP1LC3A, MARCKSL1, MATN2, MCOLN3, MED26, MFSD12, MIA, MITF, MMP17, MOK, MPP7, MT1X, MTHFD1, MTSS1, MTURN, MXI1, MYO10, N4BP2L1, NAV1, NCCRP1, NCKAP5, NFKB2, NHSL1, NHSL3, NOB1, NTRK2, OCA2, OLFM2, PCDH7, PCSK1N, PEG10, PELI1, PFN1, PHYHIP, PIM3, PLAAT3, PLP1, PLPPR4, POSTN, PRELP, PRR7, PTMS, PTN, PTPRC, PYCARD, QDPR, RFX2, RGS3, RPL12, RPL35A, RPL41, RPS12, RPS26, RPS4X, RPS4Y1, RRAD, S100A1, S100A10, SCEL, SELENOM, SEMA5A, SEPTIN4, SERPINE2, SETX, SGCE, SGMS2, SH3D19, SLC24A5, SLC7A8, SOCS3, SPTBN1, SSBP2, ST6GALNAC2, STXBP6, TAGLN2, TBC1D16, TCOF1, TFAP2B, TGFB1I1, TGFBR3, TINAGL1, TLE1, TMEM91, TNFAIP3, TRIB2, TRIM2, TRPM1, TRPM4, TSC22D1, TSC22D3, TSPAN5, TTC38, TUBB2A, TXN, VCL, VIM, WEE1, WFDC2, ZBTB16, ZFP36L1, ZNF57

Column: NIHMS1516330-supplement-8.xlsx-FvT_-_T_cells-Unnamed_0
Caption: anatomic sites, utilizing differential gene expression analysis (Figure 5; Experimental Procedures; Tables S5 and **S6**)
Genes (111): AFTPH, ALOX5AP, ANKRD50, API5, APP, ARAP2, ARRDC4, ATM, B2M, BEX4, BTG1, C1D, C1GALT1, CBX4, CCDC50, CFAP251, COPA, CYBRD1, DDIT3, DDX3Y, DPP6, DPYSL2, ENAH, EPB41, FARP1, FBLN1, FCER1G, FERMT1, FNBP4, GAPDH, GART, GCLC, GTF2I, HLA-A, HLA-B, HSP90AB1, IL32, KIT, KITLG, KLHL21, KRT13, KRT19, LGMN, LRRC1, LTB4R2, MAP7, MFGE8, MSH2, MT-ND6, NF1, NHSL3, NSD1, NUCLEOLIN, OCA2, PAPSS1, PHF3, PIK3C3, PITPNA, PPP1R15B, PRCC, PSME3, PYDC1, RAMP1, RELCH, RND3, RNF39, ROCK1, RPL28, RPS26, RPS4Y1, S100A10, S100A4, S100A6, SACK1B, SELENBP1, SETX, SH3BGRL3, SKIL, SLC16A7, SMAD3, SMURF2, SOCS1, SOCS2, SPRY1, SSBP2, STX16, STXBP3, SVIL, SWAP70, TASOR, TCERG1, TFDP2, TMSB10, TNKS2, TRIM44, TRIP11, TYRP1, UBE2E2, UBE2V2, UGCG, VIM, VPS13D, WDFY1, WNT10A, WNT3, ZFC3H1, ZMAT3, ZNF146, ZNF638, ZNHIT6, ZZZ3

Column: NIHMS1516330-supplement-8.xlsx-FvP_-_Langerhans-Unnamed_0
Caption: anatomic sites, utilizing differential gene expression analysis (Figure 5; Experimental Procedures; Tables S5 and **S6**)
Genes (380): ACTB, ACTR3, ADIRF, AIF1, AKIRIN2, ALOX5AP, ANAPC11, ANKH, ANXA2, ANXA5, APOL6, ARF5, ARL4A, ARL4C, ARL5B, ATP5F1E, ATP5ME, ATP5MG, ATP5MJ, B2M, BBLN, BCL2L11, BEX3, BHLHE41, BNIP3, C1QC, CALML3, CAST, CBR3, CCDC43, CCM2, CCT7, CD1E, CD207, CD37, CD44, CD55, CD59, CD9, CD99, CDC37L1, CDCP1, CDKN1A, CFAP97, CGAS, CHCHD2, CHMP3, CITED2, CKMT1A, CLEC10A, CLEC7A, CLTC, CNDP2, CNFN, COMMD6, COTL1, COX20, COX4I1, COX7A2, COX7B, COX7C, CPVL, CRIP1, CS, CSF1R, CSTB, CUL1, CXCR4, CYP1B1, DBI, DDT, DDX3Y, DEGS2, DHCR7, DNAJA1, DNAJB1, DNAJB4, DPH3, DPYSL2, DUSP10, DUSP2, EEF1A1, EEF2, EGLN3, EGR1, EGR3, EIF1, EIF1AY, EIF3M, EIF4A2, EMB, EPS8L2, EPSTI1, FABP5, FABP7, FAM107B, FAM25A, FAU, FBXL5, FCER1G, FCGRT, FKBP3, FKBPL, FOS, FTH1, FTL, FXYD3, GADD45A, GADD45B, GAPDH, GHITM, GPR15LG, GRN, GSTM3, GTF2B, GUK1, GZMA, H3-3B, H4C3, HCST, HDGF, HLA-A, HLA-B, HLA-C, HLA-DPB1, HLA-DQB1, HLA-DRB5, HMG20B, HMGXB4, HNRNPA1, HNRNPA2B1, HNRNPC, HNRNPDL, HPGD, HPGDS, HSP90AA1, HSP90AB1, HSP90B1, HSPA1A, HSPA1B, HSPA5, HSPA8, HSPE1, ID2, IER2, IFI27, IFI44, IGF2, IGFBP7, IGFL1, IL36G, IMMT, ING2, IQGAP1, ITGB2, ITM2C, JAK1, JMJD1C, JMJD6, JUN, JUNB, KDELR2, KDSR, KLF4, KLRB1, KREMEN1, KRT13, KRT14, KRT15, KRT16, KRT17, KRT2, KRT5, KRT6A, LAMP1, LGALS1, LMNA, LSM1, LY6D, LYZ, MAFB, MAP2K1, MAP3K13, MAP3K8, MAPRE1, MCL1, MEF2C, METTL5, MNDA, MT-ATP6, MT-CO2, MT-CO3, MT-CYB, MT-ND1, MT-ND2, MT-ND3, MT-ND5, MT1G, MT2A, MVD, MYADM, MYL12A, MYL12B, MZT2B, NDRG2, NDUFB1, NDUFB5, NEU1, NFKBIA, NFKBID, NIT2, NMT1, NPC2, NPIPB5, NSD3, NUAK2, OLFM2, P2RY13, PA2G4, PABPC1, PDCD11, PDCD7, PDIA3, PDLIM1, PET100, PFDN5, PHYHIP, PMEL, POLR2L, PPA2, PPP1R15A, PPP1R15B, PPP1R16A, PRDM1, PRDX1, PRDX6, PRP4K, PTGS2, PTMA, QPRT, RAB11FIP1, RAB31, RAB32, RAB5IF, RABGGTB, RACK1, RALA, RAMP1, RB1, RBM5, RGS1, RGS2, RHOC, RNF5, ROMO1, RPL10, RPL10A, RPL12, RPL13A, RPL15, RPL21, RPL23, RPL27, RPL28, RPL3, RPL32, RPL34, RPL35, RPL35A, RPL36, RPL36A, RPL36AL, RPL37, RPL37A, RPL38, RPL39, RPL41, RPL7, RPL8, RPLP2, RPS11, RPS12, RPS15, RPS19, RPS20, RPS21, RPS26, RPS27, RPS28, RPS29, RPS3, RPS4X, RPS4Y1, RPS5, RPS6, RPS9, RSRP1, RTN3, S100A10, S100A13, S100A16, S100A2, S100A4, S100A6, S100A7, S100A7A, S100A8, S100A9, S100B, SCPEP1, SELENOM, SERP1, SERPINB4, SERPINH1, SERTAD1, SF3B5, SH3PXD2A, SHOC2, SIRAL2, SLC18A2, SLC2A1, SLC38A1, SLC66A3, SLURP1, SMDT1, SMG1, SNF8, SNRPG, SOCS3, SPRR2A, SPRR2D, SPRR2E, SRGN, SRP9, SRSF7, SSR1, STK17A, SUCLG1, SUMO2, SUSD3, SVBP, SVIP, SYAP1, TFG, TMBIM6, TMEM123, TMEM14C, TMEM230, TMEM258, TMEM70, TMSB10, TMSB4X, TOMM7, TOR1AIP2, TPR, TRIM22, TRIM29, TRPM4, TSC22D1, TSC22D3, TSPAN13, TSPO, TYRP1, UBA3, UBA52, UBB, UBC, UBE2N, UBL5, UQCR11, UQCRQ, USP3, VASP, VPS29, WNT4, XAF1, ZC2HC1A, ZFP36, ZWINT, ZYX

Column: NIHMS1516330-supplement-8.xlsx-FvP_-_Dendritic-Unnamed_0
Caption: anatomic sites, utilizing differential gene expression analysis (Figure 5; Experimental Procedures; Tables S5 and **S6**)
Genes (1133): ACAA1, ACADM, ACADVL, ACAT2, ACBD6, ACIN1, ACTB, ACTR1B, ADAM10, ADD3, ADIRF, ADM, ADRB2, AFF1, AFF4, AHNAK, AHR, AIDA, AIF1L, AIG1, AK3, AKAP13, AKAP17A, AKAP9, AKIRIN1, AKIRIN2, ALCAM, ALDH2, ALDOA, AMD1, ANAPC11, ANKRD11, ANKRD12, ANKRD22, ANXA11, ANXA2, APC, APLP2, AQP3, ARCN1, ARF4, ARF5, ARFGAP3, ARHGAP18, ARHGAP30, ARHGAP5, ARHGDIB, ARHGEF26, ARID4B, ARIH1, ARL4A, ARL4D, ARL5A, ARL5B, ARRDC3, ARRDC4, ASAP1, ASF1A, ASH1L, ATF6, ATG2A, ATOX1, ATP11B, ATP1A1, ATP1B1, ATP2B1, ATP5F1E, ATP5MC1, ATP5ME, ATP5MF, ATP5MG, ATP5MJ, ATP5MK, ATP5PD, ATP5PF, ATP6AP2, ATP6V0A1, ATRX, ATXN7L3B, AVPI1, B2M, B3GNT5, BACH1, BAG1, BAZ1A, BAZ2B, BBX, BCAN, BCHE, BCL2, BCL2L11, BDP1, BHLHE40, BIRC6, BLOC1S6, BMAL1, BOD1, BORCS6, BPTF, BRD2, BTG1, BTG2, C19orf53, C1QA, C1QB, C1QC, CA14, CALM3, CAMK1D, CAMK2G, CAMSAP1, CAMSAP2, CANX, CAPN3, CAPN7, CAPRIN1, CAPZA1, CARD16, CAT, CAVIN2, CCDC47, CCDC6, CCDC85B, CCDC88A, CCDC91, CCL17, CCL3L3, CCL4L2, CCN1, CCND2, CCNH, CCNI, CCNL1, CCPG1, CCSER2, CD1B, CD1C, CD1E, CD36, CD44, CD55, CD63, CD69, CD74, CD83, CDC42SE2, CDC73, CDH1, CDKN1B, CDKN2D, CDS1, CDV3, CEBPD, CELF2, CELSR2, CENPW, CEP104, CEP15, CEP170, CEP290, CEP350, CEP63, CEP78, CERS4, CFAP97, CFL1, CHD1, CHD2, CHD4, CHD9, CHID1, CHML, CHST9, CITED2, CLCA4, CLCN3, CLEC10A, CLEC12B, CLIC1, CLIC4, CLINT1, CLOCK, CLSTN1, CMIP, CMPK1, CMTM6, CNTRL, COBL, COPE, COPS2, CORO1B, COTL1, COX14, COX4I1, COX6A1, COX6B1, COX6C, COX7A2, COX7B, COX7C, COX8A, COXFA4L3, CPNE1, CRCP, CREB1, CREB5, CREBZF, CREM, CRIP1, CRYBG3, CSDE1, CSNK1A1, CSRNP1, CST1, CST3, CSTB, CTNNAL1, CTSA, CTSD, CTTNBP2NL, CUX1, CWC22, CXCL10, CXCL8, CXCL9, CXCR4, CYP20A1, CYP27A1, CYSTM1, CYTH3, DAPP1, DAZAP2, DBI, DBNL, DCK, DCN, DCP2, DCT, DDX3X, DDX3Y, DDX42, DDX5, DDX59, DEGS1, DHX36, DIAPH1, DIPK2A, DMKN, DMXL1, DNAJA1, DNAJB1, DNAJB11, DNAJB6, DNAJB9, DNAJC13, DNASE1L3, DNM1L, DNMT1, DR1, DST, DUSP1, DUSP10, DUSP2, DUSP5, DYNC1H1, ECHS1, ECT2, EDF1, EDN3, EDNRB, EEF1A1, EEF1B2, EEF2, EFCAB14, EFNA4, EFR3A, EGLN1, EGLN3, EHD1, EHD4, EHMT1, EIF1AY, EIF2AK1, EIF2AK2, EIF2AK4, EIF2S3, EIF3D, EIF3E, EIF3L, EIF4A1, EIF4A2, EIF4B, EIF4E2, EIF4G2, EIF5, ELOB, EMB, EMC10, ENO1, EPB41L2, EPC1, EPM2AIP1, EPRS1, EPS8, ERBIN, ERC1, ERRFI1, ETS2, ETV3, ETV5, EVI5, EXOC5, EXOSC7, EZR, FABP5, FABP7, FAM120AOS, FAM3C, FARP1, FASTKD4, FAU, FBXO11, FBXO3, FBXO33, FBXO9, FBXW7, FCER1A, FCER1G, FER, FGD6, FGFR2, FGL2, FKBP4, FKBPL, FLII, FMN1, FNBP1L, FNBP4, FNDC3A, FOS, FOSB, FOXO3, FRMD4B, FRYL, FST, FSTL1, FUNDC1, FXYD3, G3BP1, G3BP2, GABARAPL1, GADD45B, GALNT3, GAPDH, GAPDHS, GAS6, GATM, GBP1, GDI2, GJB1, GLS, GLYR1, GNAQ, GNAS, GNG11, GNG5, GNL1, GOLGA3, GOLGB1, GOLIM4, GPBP1, GPBP1L1, GPR143, GPR155, GPR183, GPSM3, GRB2, GRPEL1, GSK3B, GSTK1, GSTM3, GSTO1, GTF2E2, GTF2I, H3-3A, H3-3B, HABP4, HACD2, HARS1, HBEGF, HDAC3, HDIP1, HECA, HECTD1, HERPUD1, HIBADH, HIPK2, HIPK3, HLA-A, HLA-B, HLA-C, HLA-DQA2, HLA-DRB5, HLA-E, HLA-F, HLTF, HMG20B, HMGCS2, HMOX1, HNRNPA0, HNRNPA1, HNRNPA2B1, HNRNPAB, HNRNPDL, HNRNPM, HNRNPU, HPCAL1, HPS5, HSDL2, HSP90AA1, HSP90AB1, HSPA1A, HSPA1B, HSPA2, HSPA9, HSPBP1, HSPD1, HSPH1, HYCC1, IBTK, ICE1, ID2, ID3, IER2, IFFO2, IFI27, IFI27L2, IFI30, IFIH1, IFIT2, IFITM3, IFRD1, IGF2, IGFBP7, IGSF6, IL13RA1, IL1B, IL1RN, IL32, IL6ST, IL7R, ING1, INO80, INO80D, INSIG1, INTS13, INTS6, IPMK, IPO7, IRF7, ITGB1, ITGB2, ITPRID2, ITSN2, JAK1, JAML, JARID2, JMJD1C, JOSD1, JUN, JUNB, KDELR2, KDM1A, KDM5A, KIF16B, KIF5B, KLC3, KLF10, KLF3, KLF4, KLF6, KLF9, KLHDC2, KMT2C, KMT2E, KNOP1, KRT1, KRT10, KRT13, KRT14, KRT15, KRT16, KRT17, KRT18, KRT19, KRT31, KRT6A, KRT6B, KRT6C, KTN1, LAP3, LAPTM4A, LARP1B, LARS1, LBH, LCE1C, LCORL, LCP1, LDHA, LGALS1, LGALS3, LIMS1, LIPA, LLPH, LNPEP, LPAR6, LPCAT2, LPP, LRPPRC, LRRC1, LRRC58, LSM12, LSM3, LUC7L, LUZP1, LY6D, LY86, LYST, LYZ, MACO1, MACROH2A1, MAFF, MAP1LC3B, MAP2K1, MAP3K1, MAP3K8, MAP4, MAPKAP1, MARCHF7, MBP, MCC, MCL1, MCTS1, MCUB, MCUR1, MDH2, MED26, MED29, MEF2A, MEF2C, MEST, METAP1, METAP2, MGAT1, MGST3, MIA3, MID1IP1, MIDN, MIOS, MIS18BP1, MKRN1, MLANA, MLEC, MMP12, MMP9, MOB4, MORC3, MORC4, MRPS26, MRPS7, MSH2, MSH6, MT-ATP6, MT-CO1, MT-CO2, MT-CYB, MT-ND1, MT-ND2, MT-ND4, MT2A, MTDH, MTF2, MTHFD1L, MX1, MYADM, MYCBP2, MYCL, MYH9, MYL6, MYL9, MYO1D, MYO9B, MYOF, MZT2B, NAA38, NAP1L1, NBAS, NBPF19, NCK1, NCKAP5, NCOR2, NDEL1, NDFIP1, NDUFA1, NDUFA11, NDUFA13, NDUFB4, NDUFB9, NDUFC1, NDUFC2, NDUFS6, NEDD9, NEU1, NFAT5, NFE2L2, NFKBIA, NFKBID, NHP2, NICOL1, NOLC1, NOP10, NOP53, NOTCH2, NPIPB5, NPM1, NR3C1, NR4A1, NR4A2, NR4A3, NRDC, NSD1, NSD3, NSG1, NSL1, NSUN2, NTRK2, NUB1, NUCLEOLIN, NUDT3, NUP153, NUP42, NUTF2, OGFRL1, OLFM2, OPA1, OSBPL8, OST4, OSTM1, OTULINL, OXSR1, P2RY13, P3H2, PA2G4, PABPC1, PABPC4, PAFAH1B1, PAG1, PAIP2, PAX3, PAXBP1, PBRM1, PCM1, PCMTD1, PCSK2, PDCD2, PDCD4, PDCD5, PDIA3, PDIA4, PDK4, PDPK1, PDS5A, PDS5B, PEA15, PEBP1, PELI1, PER1, PET100, PFDN5, PFN1, PFN2, PGM2, PGP, PGRMC2, PHACTR1, PHF13, PHF20, PHGDH, PHLDA2, PHLDB2, PI3, PIBF1, PICALM, PIH1D1, PIK3R1, PIN4, PITX2, PJA2, PKIB, PKM, PLAAT4, PLAUR, PLBD1, PLEK, PLEKHA5, PLEKHB2, PLGRKT, PLP1, PLP2, PLXDC2, PMAIP1, PMEL, PNMA1, PNP, PNRC1, POLK, POLR2B, POLR2E, POLR2L, POMP, PON2, PPA1, PPDPF, PPFIA1, PPFIBP1, PPIA, PPIP5K2, PPM1G, PPP1CB, PPP1R10, PPP1R12A, PPP1R15A, PPP1R15B, PPP2R2A, PPP4R2, PPP4R3B, PPT1, PPTC7, PRCP, PRDM1, PRDX1, PRKD3, PRKDC, PRPF38B, PRPF39, PRPF8, PRR14L, PSMB8, PSMB9, PSME1, PSME2, PTBP3, PTEN, PTGER4, PTGS2, PTK2, PTPA, PTPRA, PTPRC, PTPRE, PUM3, PUS7L, PWWP2A, QPRT, R3HDM2, RAB10, RAB11FIP1, RAB38, RAB40B, RAB40C, RABEP1, RABGAP1L, RABGGTB, RACK1, RAD23B, RALA, RALB, RALGAPA1, RANBP2, RAP1A, RAP2B, RASAL2, RASGEF1B, RBM26, RBM28, RBM33, RBM4, RBM6, RBPJ, RCOR1, REL, RERE, RERG, RESF1, REV3L, RGCC, RGL2, RGS1, RGS2, RHOB, RHOC, RILPL2, RMND5A, RNASET2, RNF149, RNF168, RNF5, ROCK1, ROMO1, ROPN1B, RPL10, RPL10A, RPL12, RPL13, RPL13A, RPL15, RPL17, RPL18, RPL22, RPL23, RPL23A, RPL28, RPL3, RPL32, RPL34, RPL35, RPL35A, RPL36, RPL36AL, RPL37, RPL37A, RPL38, RPL39, RPL4, RPL41, RPL5, RPL6, RPL7, RPL8, RPLP0, RPLP2, RPS11, RPS15, RPS16, RPS18, RPS19, RPS2, RPS21, RPS25, RPS26, RPS27, RPS27L, RPS28, RPS29, RPS3, RPS3A, RPS4Y1, RPS5, RPS6, RPS7, RPS9, RPSA, RRP1B, RSF1, RSL1D1, RSRP1, RTN4, RUNX1, RUNX3, S100A10, S100A11, S100A13, S100A2, S100A4, S100A6, S100A7, S100A8, S100A9, S100B, SAMD8, SAMD9, SAMSN1, SARAF, SBDS, SCAF11, SCAPER, SCML1, SDE2, SDHAF2, SEC61B, SEC61G, SEC63, SEL1L, SELENOT, SEMA3C, SENP6, SEPTIN6, SERF2, SERP1, SERPINB1, SERPINB2, SERPINB4, SERPINF1, SERTAD1, SESN1, SESN3, SETD2, SETX, SF3B1, SF3B5, SFN, SFPQ, SGK1, SH3BGRL3, SINHCAF, SKI, SKIL, SLAIN2, SLC24A5, SLC25A25, SLC25A33, SLC25A4, SLC25A5, SLC25A6, SLC27A3, SLC2A3, SLC35B2, SLC38A1, SLC38A2, SLC39A10, SLC3A2, SLC4A1AP, SLC52A2, SLC7A5, SLIRP, SMAP2, SMARCA1, SMARCC2, SMCHD1, SNAP29, SNRNP70, SNRPC, SNRPD2, SNRPE, SNRPF, SNRPG, SNRPN, SNX1, SNX3, SOCS3, SOD2, SOS1, SPAG9, SPARC, SPEN, SPG7, SPI1, SPIN1, SPINT2, SPRR2A, SPTAN1, SPTSSB, SPTY2D1, SRFBP1, SRGN, SRPRA, SRRM2, SRSF1, SRSF7, SRSF8, SSR2, SSR3, ST14, STAT1, STIP1, STK17A, STK4, STX16, SUB1, SULF2, SULT1E1, SUPT5H, SUSD3, SUZ12, SWAP70, SYNGR2, TAF11, TAF7, TAGLN2, TAOK1, TAOK3, TARS1, TBC1D14, TBC1D5, TBCA, TBCC, TCOF1, TCP1, TENT5A, TERF2IP, TET2, TFRC, TGIF1, TGOLN2, THOC7, TIAL1, TIAM1, TIMM8B, TIMP1, TIPARP, TLN1, TM2D3, TM9SF2, TMA7, TMBIM6, TMED2, TMEM123, TMEM131, TMEM14C, TMEM176B, TMEM219, TMEM243, TMEM258, TMEM43, TMSB10, TMSB4X, TNFAIP3, TNFSF10, TNNT3, TOB2, TOMM7, TOP2B, TOR1AIP1, TOR1AIP2, TP53BP2, TPD52L1, TPGS1, TPM1, TPM4, TRAM1, TRAPPC1, TRAPPC2L, TRIM28, TRIM38, TRPM1, TRPM7, TSC22D3, TSEN34, TSLIG1, TSPO, TTC3, TUBA1A, TUBB2B, TUBB6, TULP4, TUT7, TXN, TXNDC17, TXNIP, TYROBP, TYRP1, UAP1, UBA52, UBAC2, UBAP2L, UBC, UBE2F, UBE2G1, UBE2J1, UBE2L3, UBE2L6, UBL3, UBL5, UBR2, UBR5, UHMK1, UQCR10, UQCR11, UQCRQ, USO1, USP10, USP15, USP48, USP9X, USPL1, UTP6, UTRN, UVRAG, VAMP2, VAMP8, VASP, VAV3, VCL, VCP, VDR, VEPH1, VIM, VIRMA, VMA21, VPS13C, VPS72, WASF2, WDR26, WHAMM, WNK1, WNT2B, WRN, WSB1, XBP1, XPO1, YBX1, YWHAH, YY1, ZBED1, ZBTB1, ZBTB11, ZC3H11A, ZC3H14, ZC3H7A, ZCCHC7, ZDHHC5, ZFHX3, ZFP36, ZFP36L2, ZFR, ZNF165, ZNF217, ZNF277, ZNF331, ZNF428, ZNF503, ZNF644, ZNF791

Column: NIHMS1516330-supplement-8.xlsx-FvP_-_T_cells-Unnamed_0
Caption: anatomic sites, utilizing differential gene expression analysis (Figure 5; Experimental Procedures; Tables S5 and **S6**)
Genes (233): ACTB, ACTG1, ADAM10, AFTPH, AK4, AKAP17A, ALOX5AP, ANKRD17, ANKRD50, ANTXR1, APP, ARAP2, ARID1B, ARIH1, ARRDC4, ATM, ATP5F1E, ATP5MG, ATP5MJ, B2M, BEX4, BTG2, C1GALT1, CASP6, CBX4, CCDC50, CD2, CD3D, CD63, CD74, CFAP251, CGGBP1, CHD2, CHD9, CLIC1, CLINT1, COPA, COQ10B, COTL1, COX6B1, COX7C, COX8A, CYBRD1, DCAF10, DCN, DDIT3, DDX3Y, DDX5, DHRS7B, DPP6, DPYSL2, DUSP2, EEF1A1, EEIG1, EIF4A2, ELOB, ENAH, EPB41, FABP7, FAM13A, FARP1, FBL, FBLN1, FCER1G, FERMT1, FNBP4, FOS, GADD45B, GALNT3, GAPDH, GART, GCLC, GTF2I, GZMA, GZMB, H2AZ1, HECTD1, HLA-A, HLA-B, HLA-DPA1, HLA-DPB1, HLA-DRA, HMGB1, HSP90AB1, IER2, IFI27, IFI27L2, IGFBP5, IL32, IRF2BP2, ITPR2, JARID2, JUNB, KIT, KITLG, KLHL24, KLK8, KRT13, KRT15, KRT19, LGALS3, LGMN, LPP, LRIG3, LRRC1, LTB, LTB4R2, MACF1, MAP7, MBNL2, MDN1, MORC4, MSH2, MT2A, MYL6, MZT2B, NAA50, NDUFA13, NEDD8, NF1, NFE2L2, NHSL3, NSD1, NUCLEOLIN, OCA2, ODR4, OTULIN, PAPOLA, PCLAF, PGAM1, PGRMC2, PHF3, PIK3C3, PINX1, PITPNA, PKM, PLP1, PLP2, PNRC1, PPP1R15B, PRCC, PSMB9, PSME3, PTTG1IP, PYDC1, QPRT, RAMP1, RBM14, REL, RELCH, RLF, RNF39, RPA3, RPL10, RPL11, RPL13, RPL13A, RPL15, RPL3, RPL36AL, RPL5, RPL7, RPL7A, RPL8, RPS13, RPS14, RPS18, RPS2, RPS26, RPS3, RPS3A, RPS5, RPS6, RPS9, RPSA, RSRP1, S100A10, S100A4, S100A6, S100A7, S100A8, S100A9, SACK1B, SELENBP1, SENP6, SETX, SH3BGRL3, SKIC3, SKIL, SLC16A7, SLC39A10, SMAD3, SMURF2, SOCS2, SPART, SPRY1, SPTBN2, SSBP2, ST6GALNAC2, STX16, STXBP3, SVIL, SWAP70, TASOR, TES, TFDP2, TFG, TGFB1, TMOD3, TMSB10, TMSB4X, TNKS2, TRIM33, TRIM44, TRIP11, TSR1, TXNIP, TYRP1, UBE2E2, UBL5, UGCG, USP38, USP53, VIM, VPS13D, WDFY1, WNT3, ZBTB16, ZMAT3, ZMYM4, ZNF146, ZNHIT6, ZZZ3

Column: NIHMS1516330-supplement-8.xlsx-SvT_-_Langerhans-Unnamed_0
Caption: anatomic sites, utilizing differential gene expression analysis (Figure 5; Experimental Procedures; Tables S5 and **S6**)
Genes (718): ABI3, ABL2, ACOT7, ACSL4, ACTR3, ADD1, ADI1, ADIPOR1, ADIRF, AFF4, AHNAK, AHNAK2, AHSA1, AIF1, AIP, AKAP13, AKAP17A, AKIRIN1, AKIRIN2, ALDOA, ALOX5AP, AMD1, ANKRD28, ANXA2, ANXA6, AP2M1, AP3S1, APCDD1, AREG, ARF1, ARF5, ARF6, ARFIP2, ARHGAP35, ARHGEF12, ARID4B, ARL4C, ARPC1B, ARRDC3, ASAH1, ASF1B, ATG101, ATP5F1E, ATP5ME, ATP5MF, ATP5MG, ATP5MJ, ATP5MK, ATP6V1H, AVPI1, B2M, B3GNT2, BAIAP2, BASP1, BBC3, BEX3, BHLHE40, BIRC5, BLOC1S6, BNIP3, BRD2, BRI3, BSDC1, BSG, BST2, BTF3L4, C1orf21, CA2, CALHM6, CALM1, CALML3, CALML5, CALU, CAPG, CAPN2, CARD16, CARD18, CARD19, CASP1, CASP4, CCDC186, CCDC80, CCDC85B, CCL27, CCL4, CCM2, CCN1, CCNA2, CCNB2, CCNI, CCT8, CD1B, CD2, CD207, CD44, CD52, CD53, CD55, CD63, CD74, CD83, CD9, CD99, CDC37, CDC42EP3, CDC42EP4, CDK4, CDKN1A, CDKN2C, CDV3, CEBPD, CELF1, CELF2, CFAP68, CFAP97, CHAF1A, CHMP1B, CHP1, CIRBP, CKLF, CKS2, CLEC2B, CLN8, CLTB, CMC2, CMPK1, COA4, COMMD6, COPS9, CORO1C, COTL1, COX17, COX6C, COX7B, COX7C, CRABP2, CREG1, CREM, CRIP1, CRIP2, CRY1, CSDE1, CSF2RA, CST6, CSTA, CTSH, CXCL14, CXCL16, CXXC1, CYBA, CYBB, CYCS, CYSTM1, CYTH1, CYTIP, DAB2, DAPL1, DBF4, DBI, DBP, DCP1A, DCT, DDAH2, DEFB1, DEGS1, DEPDC1, DEXI, DLST, DNAJB1, DNAJB6, DNAJB9, DNAJC3, DNAJC4, DONSON, DSTN, DUSP1, DUSP10, DUSP5, DYNC1I2, EEF1A1, EEF1B2, EEF1D, EEF2, EEF2K, EFNA1, EGLN1, EIF1, EIF3L, EIF4A1, EIF4A3, ELL, ELL2, ELOF1, EMP3, EPB41L2, EPHA2, EPOP, EPSTI1, ERF, ERRFI1, ESF1, ETF1, ETS2, EVA1C, EZR, FABP5, FAM53C, FAU, FBRS, FBXL15, FBXO33, FBXW7, FCER1A, FGFR1OP2, FGFR3, FILIP1L, FKBP4, FKBP5, FLNA, FOS, FOSL2, FOXN3, FOXO3, FSCN1, FTH1, FTL, FYN, G0S2, G3BP2, GABARAPL2, GADD45A, GAPDH, GAR1, GAS6, GBP1, GCLC, GCNT2, GFOD1, GIPC1, GJB6, GLRX, GLUD1, GLUL, GMPS, GNA13, GNA15, GNAI2, GNG11, GPBP1, GPM6B, GPN1, GPN3, GPNMB, GPR108, GPR183, GPX1, GPX4, GRPEL1, GSN, GSTP1, GTF2B, GTF3C6, GTSE1, H1-10, H2AZ1, H2BC15, H3-3B, HAPSTR1, HBP1, HCAR2, HCAR3, HCLS1, HDGF, HDLBP, HERPUD1, HEXIM1, HINT2, HLA-DMA, HLA-DPA1, HLA-DPB1, HLA-DQA1, HLA-DQB2, HLA-DRA, HLA-DRB1, HLA-DRB5, HMG20B, HMGN2, HNRNPH1, HOMER1, HPGD, HSF2, HSP90AA1, HSP90B1, HSPA1A, HSPA6, HSPA8, HSPB1, HSPD1, HSPE1, ICAM3, IFI27, IFI27L2, IFRD2, IGFL2, IGSF6, IL1R2, IL2RG, ING2, INSIG1, IPMK, JAML, JARID2, JMJD1C, JMY, JUN, KDM6B, KIF11, KIF3A, KLF4, KLF5, KLF9, KLHL21, KLHL28, KMT2A, KRT10, KRT14, KRT15, KRT16, KRT17, KRT6A, KRT6B, KRT6C, KRTDAP, LAMTOR1, LAPTM5, LDHB, LGALS3, LGALS7B, LMNA, LRRC8A, LSM8, MAD2L1, MAF1, MAFF, MAFG, MALT1, MAP1LC3A, MAP1LC3B, MAP2K1, MAP2K3, MAP3K8, MAP7D1, MARCHF1, MARCKSL1, MAZ, MEGF9, METTL9, MFGE8, MGAT1, MGST1, MIDEAS, MIDN, MKNK2, MKRN1, MLF2, MNDA, MRPL14, MRPL18, MRPL23, MRPL54, MRPL58, MRPS33, MS4A6A, MT-ATP6, MT-CO1, MT-CO3, MT-CYB, MT-ND3, MT-ND5, MT1X, MT2A, MTHFD2, MTSS1, MTURN, MXD1, MXI1, MYADM, N4BP2L1, NAP1L1, NDFIP1, NDUFA1, NDUFA12, NDUFB2, NDUFV2, NECTIN2, NEIL2, NFE2L2, NFKBIZ, NIBAN2, NINJ1, NOP10, NOP2, NR4A2, NR4A3, NSD3, NSUN6, NUCKS1, NUDT1, NUDT14, NUDT16L1, NUDT4, NUF2, NXF1, OAZ1, OGFRL1, OLFM2, OSER1, OST4, OTUD1, OVOL1, OXR1, P2RY13, PABPC1, PACSIN2, PAFAH1B2, PALS1, PCBP2, PCLAF, PCSK7, PDCD10, PDXK, PELI1, PER1, PERP, PEX2, PFDN5, PFKP, PFN1, PGP, PHF23, PHLDA1, PIM2, PIM3, PKIB, PKM, PLAAT3, PLAAT4, PLAUR, PLEK2, PLEKHB2, PLEKHJ1, PLIN2, PMEPA1, PMP22, POLR2I, POLR2L, POSTN, PPDPF, PPIA, PPM1A, PPP1R15A, PRKCB, PRNP, PRRC2A, PSMA4, PSRC1, PTEN, PTGES3, PTN, PTOV1, PTP4A1, PTP4A2, RAB11FIP1, RAB21, RAB31, RAB32, RAB6A, RABGGTB, RAC1, RAC2, RACK1, RAMP1, RASGEF1B, RBM14, RBM3, RBM5, RBP1, REL, RER1, REV3L, REX1BD, RGCC, RGS2, RHEB, RHOC, RLF, RNF114, RNF139, RNF187, RNF24, RNF8, RNH1, RNPS1, ROCK1, RPL10, RPL15, RPL18A, RPL22, RPL22L1, RPL23, RPL23A, RPL24, RPL26, RPL27, RPL27A, RPL28, RPL3, RPL30, RPL31, RPL32, RPL34, RPL35, RPL35A, RPL36, RPL36A, RPL37, RPL37A, RPL38, RPL39, RPL4, RPL41, RPL6, RPL7, RPL7A, RPL8, RPL9, RPLP0, RPLP2, RPP25, RPS10, RPS11, RPS12, RPS15, RPS15A, RPS16, RPS17, RPS18, RPS2, RPS20, RPS21, RPS23, RPS24, RPS25, RPS26, RPS27, RPS27A, RPS28, RPS29, RPS3A, RPS4X, RPS4Y1, RPS8, RPS9, RPSA, RSRP1, RUNX3, RXRA, RYBP, S100A10, S100A11, S100A13, S100A2, S100A4, S100A7, S100A8, S100A9, S100B, SAMD8, SARAF, SBNO1, SDE2, SEC13, SERPINB4, SERTAD3, SGK1, SGMS2, SH2D3A, SH3YL1, SIGIRR, SIRAL2, SKIL, SLC1A5, SLC25A25, SLC25A33, SLC25A37, SLC25A6, SLC31A2, SLC38A1, SLC38A2, SLC3A2, SLC71A1, SLCO3A1, SLIRP, SLPI, SMAP2, SMC2, SMC5, SNCA, SNRPE, SNRPF, SNX6, SNX9, SOCS1, SPRR2A, SPRR2E, SPTY2D1, SQSTM1, SRSF10, SRSF3, SRSF7, SRSF9, ST14, STAP2, STK17B, STT3B, SUCNR1, SUN1, SUPT5H, TAGLN2, TBCA, TCEAL9, TENT5B, TERF2IP, TFAP2C, TGFB1, TGFBI, TGIF1, THAP2, TIPARP, TLE4, TM4SF1, TMA7, TMBIM1, TMEM123, TMEM219, TMEM248, TMEM258, TMEM45A, TMSB10, TMSB4X, TNF, TNFAIP3, TNFRSF12A, TNFSF10, TOB2, TOMM7, TOR1AIP2, TPI1, TPPP3, TPRKB, TPT1, TRA2B, TRMT112, TRPM4, TSC22D1, TSC22D3, TSC22D4, TSPO, TUFM, TXN, TYMS, TYROBP, UBA52, UBC, UBE2C, UBE2F, UBE2G1, UBE2H, UBE2L3, UBE2S, UBL3, UBL5, UBLCP1, UQCR10, UQCR11, UQCRB, UQCRQ, USP3, USP38, VIM, VMA21, VMP1, WARS1, WBP11, WDR47, WEE1, WFDC5, WHAMM, WRN, WTAP, XBP1, YBX1, YBX3, YME1L1, YPEL5, YTHDC2, ZBTB43, ZBTB7A, ZC3H12A, ZC3H12C, ZFAND5, ZFP36, ZFP36L1, ZFP36L2, ZMYM5, ZNF331, ZNF574, ZNF703

Column: NIHMS1516330-supplement-8.xlsx-SvT_-_Dendritic-Unnamed_0
Caption: anatomic sites, utilizing differential gene expression analysis (Figure 5; Experimental Procedures; Tables S5 and **S6**)
Genes (151): ABI2, AEBP1, AIF1, AKAP12, ANKRD28, APOD, ARID4A, ASPA, BACE2, BBC3, BNC2, CAPN3, CARD18, CAV1, CAVIN3, CBX4, CCDC186, CD99, CEP72, CFLAR, CLU, COL27A1, COL6A2, CRABP1, CRIP1, CRYM, CSRNP1, CST3, CYB561A3, CYBA, CYGB, CYSTM1, DCT, DKK3, DLK1, EDNRB, EFNB2, EIF4A3, EPCAM, ERF, ERRFI1, EXTL2, FABP5, FARP1, FCER1G, FCGBP, FGFBP2, FRZB, GABARAPL2, GADD45A, GAS2L1, GLRX5, GPM6B, GPR157, GPSM2, GSN, HACD1, HLA-DPA1, HMG20B, HOXC9, IGFBP7, IL34, INPP4B, IRX3, KIF21A, KIT, KRTDAP, LSAMP, MAP1LC3A, MATN2, MCOLN3, MED26, MIA, MITF, MLANA, MMP17, MT1X, MTHFD1, MTHFD2, MTSS1, MTURN, MXI1, MYO10, N4BP2L1, NACA2, NCCRP1, NFKB2, NHSL1, NHSL3, OCA2, OSTM1, PAX3, PCDH7, PCSK1N, PEG10, PELI1, PER1, PFN1, PHYHIP, PIM3, PLAAT3, PLP1, PLPPR4, PNMA1, POSTN, PRELP, PRRC2B, QDPR, RAB5B, RFX2, RGS3, RPL3, RPL38, RPS26, S100A1, S100A8, S100A9, SCEL, SELENOM, SEMA5A, SEPTIN4, SERPINE2, SGCE, SGMS2, SH3D19, SH3YL1, SLC24A5, SLC2A1, SNX9, SOCS3, SPTBN1, SSBP2, STXBP6, SYNJ2BP, TBC1D16, TFAP2B, TGFB1I1, TGFBR3, TRIB2, TRIM2, TRPM1, TRPM4, TSC22D1, TSC22D3, TSPAN5, TYRP1, VIM, WEE1, ZBTB16, ZNF57, ZNF704

Column: NIHMS1516330-supplement-8.xlsx-SvT_-_T_cells-Unnamed_0
Caption: anatomic sites, utilizing differential gene expression analysis (Figure 5; Experimental Procedures; Tables S5 and **S6**)
Genes (20): APCDD1, BBC3, CTTNBP2NL, EPN2, H2AZ1, KLHL21, KRTDAP, LGALS7, LGALS7B, LY6D, RGCC, RPS26, S100A7, S100A8, S100A9, SOCS1, TOMM7, TXNIP, UBE2H, ZFP36L2
